Paper: PMC5376649 (part 3 of 5)
Gene lists read by software from the paper's tables and supplementary files (Rummagene). Names were converted to human gene symbols, whatever the organism studied; row order is not kept.

Column: ncomms14744-s10.xlsx-Hippo_interactome_intersections-List_of_candidate_YAP_regulators
Caption: Supplementary Data 9Intersection of Hippo network interactome with lists of screen gene target hits
Genes (157): SSX2IP, DVL2, RAF1, ERP44, BTRC, SH3RF1, TSPYL1, RALGPS2, MTREX, AP3D1, TUBGCP2, FGFR1OP2, ANKRD1, PTPN13, RCN2, GAPVD1, AURKB, CBL, NOTCH1, NCKIPSD, TCF7L2, R3HDM1, BRAF, HDAC7, STK38, PPM1H, GIGYF2, STK4, SNTB1, PARD6B, SAMD4A, LMTK2, SFN, MPDZ, SAV1, TBC1D5, THAP12, PKP4, FAT4, YWHAQ, CYFIP2, AMOT, OXA1L, TMOD3, PARP8, NIPSNAP1, SORBS2, MAST2, NUMA1, TOX4, PSMD9, RRP1B, WDR82, DICER1, IGBP1, SMAD4, STXBP4, YWHAG, STRN, AKAP9, TEAD3, LRCH2, RIF1, YWHAZ, FOXM1, WDR26, AFDN, RTKN, ARAF, STK26, GTF3C4, EGFR, LIN7B, SCML1, CRTC3, TP53BP2, NF1, NEK2, FMNL1, CORO1C, GLMN, CRB1, TIPRL, AGAP3, SCRIB, CDCA2, DIAPH3, TTC28, PARD3, CTNNB1, LRCH1, BAG3, INPP5F, PTEN, AP3B1, FAS, GFOD1, DHX15, ANKRD28, GRIP1, DDX17, PPP1R13B, MAP1B, WWTR1, PPFIBP1, MSH6, DMTN, LRCH3, RASSF2, LIN7A, DKC1, DOCK8, PARD6G, CEP72, CDC37, IRS2, PPP6C, PTOV1, TAF2, VAPA, CPVL, DVL3, CRLF3, STRN4, ATP5F1C, SAP18, AMPD2, MPP2, USP9X, TP73, MAGI1, ACSL3, MIPOL1, AKAP8L, HYOU1, PCBP1, CCN2, SRRM1, LIMA1, STK38L, TBKBP1, DLG4, RBBP4, DLG1, WWC2, CARM1, CPAP, NEK4, KIRREL1, BIRC6, YWHAB, MCM7, SCLT1, CEP295, LMO7, PDRG1, PLEKHG1

Column: ncomms14744-s10.xlsx-Hippo_interactome_intersections-Unnamed_1
Caption: Supplementary Data 9Intersection of Hippo network interactome with lists of screen gene target hits
Genes (9): ENY2, TRAPPC10, NHSL3, ANAPC1, PARVG, HNRNPU, YWHAE, CEP170B, AMOTL2

Column: ncomms14744-s10.xlsx-Hippo_interactome_intersections-Unnamed_2
Caption: Supplementary Data 9Intersection of Hippo network interactome with lists of screen gene target hits
Genes (11): RNPS1, YAP1, RPL36A, DVL1, CRTC2, KCMF1, NYNRIN, WBP2, SRGAP2, TEAD4, SNRPD2

Column: ncomms14744-s10.xlsx-Hippo_modules_intersections-Unnamed_4
Caption: Supplementary Data 9Intersection of Hippo network interactome with lists of screen gene target hits
Genes (9): USP9X, ANAPC1, AFDN, MPDZ, STXBP4, PARD3, AMOT, CPVL, PTPN13

Column: ncomms14744-s10.xlsx-Hippo_modules_intersections-Unnamed_8
Caption: Supplementary Data 9Intersection of Hippo network interactome with lists of screen gene target hits
Genes (6): CRLF3, LRCH2, ANKRD28, RASSF2, LRCH1, SAV1

Column: ncomms14744-s10.xlsx-Hippo_modules_intersections-Unnamed_12
Caption: Supplementary Data 9Intersection of Hippo network interactome with lists of screen gene target hits
Genes (5): RASSF2, SAV1, STRN4, FGFR1OP2, STRN

Column: ncomms14744-s10.xlsx-Hippo_modules_intersections-Unnamed_16
Caption: Supplementary Data 9Intersection of Hippo network interactome with lists of screen gene target hits
Genes (13): RBBP4, DVL1, CPVL, MCM7, DVL3, LRCH2, PARD3, KCMF1, WDR82, DVL2, SCRIB, PTPN13, TOX4

Column: ncomms14744-s5.xlsx-Positive_Regulators_Pathways-Unnamed_1; ncomms14744-s5.xlsx-Positive_Regulators_GO_terms-Unnamed_1
Caption: Supplementary Data 4NHK gene set enrichment analysis using MGSig Database
Genes (386): LRSAM1, RPL5, MAGOH, NECAB2, LILRB2, OSER1, NUCKS1, PCGF1, UBE2T, RPL10, TMEM151B, MED20, PSG7, RPL39, WDR49, SMN2, RPL15, BRINP3, RPS20, KIF11, ABCF1, DOC2A, TMOD1, SLA2, NDC80, EIF3B, NEGR1, RSL24D1, TRAPPC10, SNRPF, RPL41, SPINK5, SV2A, SLC4A1AP, C9orf72, DDX46, SNRPD2, TAS2R38, RPS4X, RPS27, METTL9, PHYH, YAP1, CYTH2, PPP1R26, NXF1, CSTB, HABP2, OR5P3, ERO1A, ADPRM, MIEF1, RLIG1, HOXB3, CENPO, EIF3D, MRPL1, EIF3G, LMBRD1, ALG10, SNRPG, TASL, SENP8, MPV17L2, ZDHHC5, RPS18, LURAP1L, MS4A13, RBM39, TPST2, MAB21L2, RTN2, SH3BGRL3, EPHA10, OSTF1, H3C6, SNRNP200, RPL36AL, CALR3, TM9SF3, SF3A1, DENND2D, NAA30, CEP152, H2BC14, COPB1, IGSF10, PWP2, TASP1, RPS9, MUC6, EVPL, RIOK1, RAPGEF3, PODNL1, MOCS2, RPS5, ZNF682, SLC35G5, SLC25A28, RPL21, RPL9, SF3B3, SPART, MED16, RPS16, SPIC, ARHGEF9, LSM4, DCP2, RPL31, USP31, CYB5D2, FRMD7, KDM5D, IL26, HEATR1, JHY, TRMU, ENKUR, RPS23, TRPM1, LRRC19, QSOX1, MTX1, EIF4A3, TMED8, TCEA1, CPLX4, ARCN1, RPLP1, KCMF1, SPAG7, NLRP12, LRRC20, UBASH3A, RPL36A, SRGAP2, ORC6, SF3B2, GPATCH4, N4BP1, RPS26, NAA15, TOGARAM1, RPL34, USP7, ZNF577, ARL14EP, SNRPD1, ATL1, SF3B5, EIF2S2, CEACAM3, RPL26, USP44, KIRREL2, QDPR, SIAH2, EXOSC9, MYOCD, ZC3HAV1, TAF7, NUF2, RNPS1, RPL30, ACCS, ZNF676, EIF5B, SLBP, YTHDC1, PALM2AKAP2, PITPNA, TMEM135, MYO3A, UBE2D4, DSC2, SUPT5H, MYO3B, PPRC1, MN1, PRPF31, CPXM2, RPL3, ZSCAN5A, RPP40, PHF7, PDCD11, DISP1, RPS10, ATXN7L3B, ZNF408, RBM20, NAPA, WDR43, ALDH16A1, AGFG1, COX7B, TEAD4, ALX4, ETF1, LDLRAD4, OR10G3, PLEKHF2, SNU13, CORO7, ANKRD17, SAMD1, RPL18A, ZYX, WDR31, PRSS36, GOLGA3, NOP2, MLF2, BRPF3, H3C4, SHCBP1L, CDH6, RPL17, RPS13, RPS6, MTERF2, RPL24, SMC3, OGN, FGF21, CCDC62, KRT4, SCGB1D4, COPZ1, MDN1, NOL7, OR5AC2, PKP3, DSC1, USP39, PLAAT2, KHDRBS3, TRIB2, UTP14A, ADGRF1, IGF2BP2, AKNA, SCARA3, RPL27, MKLN1, PPP2R3A, SCEL, RPL19, CEP68, POLR2B, PPP4R4, CALU, YWHAE, RPL23A, ZSWIM1, CACNB3, MED30, RPL11, KIR2DS3, RNF157, RFTN1, SNRPE, RPS25, PSMD1, MYH14, CREB3L4, IFT43, RPL37A, RPL7, RRP12, POLR2J2, SDAD1, TRIM39, ANKRD49, TMBIM6, WBP11, LAIR1, RPL10A, RPS21, PCLAF, DEFA6, RCE1, INTS4, ZNF713, ZNF791, C2CD2, CHERP, RPS6KA6, S1PR3, TBC1D12, RNF133, RPL35A, FBXO5, CYRIA, MTF2, TOPBP1, CCDC14, RFFL, PLCXD3, EXOC1, SF3A2, FAM13A, TMEM25, TMEM176B, TMEM130, PEF1, TXNL4A, TWIST2, AGR3, ARAP3, SNRPB, TAS2R42, CNOT1, RASA2, RPS14, CST5, NEXMIF, HEATR3, KHDRBS1, HSPA13, ILKAP, SMC2, CRTC2, RPS24, RPS27A, OR10J1, EIF3M, RPS15A, RPL38, SNRPC, TMEM74B, AP5Z1, UTP20, NUP42, DEF6, U2AF1, DPP9, SNRPA, RPL36, ARMH4, RSPH4A, SUDS3, CACTIN, LSM5, VASH2, NPL, CBR4, SRSF3, RNASE2, VSIG2, ZNF792, ZRANB1, TBC1D19, AIDA, NHP2, NUFIP1, SPIRE1, RPL23, COMMD7, ZBTB8A, SLAMF6, ZNF469, SKOR1, WBP2, RPLP0, RPS3, RPL4, CDC5L, MGST2, ZCCHC10, ZNF57, DERL1, HNRNPU, POLR1F, SOX5, UBAP2, CEP192, RPS29, SHE, LSM3, RPS17, SMC1A, RPL14, RDH10

Column: ncomms14744-s5.xlsx-Negative_Regulators_Pathways-Unnamed_1
Caption: Supplementary Data 4NHK gene set enrichment analysis using MGSig Database
Genes (236): RIN3, OR2L8, OSBPL11, BAIAP3, PSMD5, CNOT8, FBN2, OR11G2, PDCL, CLEC4D, UPK3B, ACBD7, SLC25A23, OR2A14, STK17B, TLDC2, KLHL23, COPS7A, S100A5, NDOR1, AGRN, ZNF212, ARHGAP32, CPA6, SETD2, SUN2, PRG4, USP47, SERF2, ERMP1, CLPB, HS3ST4, ZBTB33, GPR37L1, UBL4B, SPRYD3, NUP88, BAZ2A, PATZ1, S100A3, KCNJ14, OR51S1, FBXL19, NFE2L3, BCAR3, FAM124B, RUFY1, CASP9, ENY2, NARF, WNT10B, ZNF229, H1-4, ZMYND8, NPVF, FOXS1, SAP30L, NYNRIN, ZNF774, RASGEF1B, ZCCHC24, COX7A2L, UPK1B, OR10J5, FOXR2, KIAA0930, DRP2, PGAP3, COL23A1, CETN1, GPR6, RPS6KA4, EGFL7, UMODL1, SHISA2, PI4KA, OR7G1, SPTLC3, TBC1D8, NHSL3, FKBP14, ATOSB, TMEM121, H4C5, FBXL17, GOLGA6L9, COPS6, C11orf21, ZNF473, ZBTB9, ACOT1, VIRMA, AMOTL2, PNPLA1, EPN3, ZNF181, OR10T2, ODF2L, OR2H1, UGT2B15, REEP2, CRYZ, WDR46, ZNF419, FCN3, SZT2, OR4F5, DYNC2I2, ACRBP, OR2AE1, PEG10, TTYH1, SHOX2, ENDOD1, ERAL1, BAIAP2L2, TRAF7, E2F5, ARAP1, CEP170B, RUFY3, SERPINB8, LRRC15, ZNF703, PLVAP, SRGN, PPIP5K2, GAPDH, CNGA2, CLDN12, YIF1A, EOLA2, PRRT3, SETX, TTC3, PSD4, VPS45, MORF4L1, IL18BP, FBXO44, PTGR1, MMS19, CELA3B, SYS1, NCS1, C3orf80, IGSF11, COPS3, TCP10L, ZNF784, ANKRD55, ARMCX6, CLEC4E, SLC6A13, TM9SF1, TMEM171, CLPP, PRRX2, CHLSN, EIF2B2, INIP, CHORDC1, RO60, OR5D14, TSPYL4, NKG7, EHBP1, PAPOLB, SSX3, OR2F2, RGSL1, PARVG, VPREB3, SGK1, NRARP, TBC1D24, COG2, SLC34A2, TPCN2, KCNIP2, H3C10, KDM2B, WSB2, NFRKB, LMTK3, PSG1, C6orf62, CD86, INTS14, TBC1D7, CPNE5, DYNC2H1, MNDA, TMEM127, FCHO1, NABP1, UCN3, MAP3K7CL, ANAPC1, ANKRD13C, DCHS1, GOLGA8B, COXFA4, ZNF789, PUF60, ZNF628, ZNF534, CSNK1G2, LDLRAD2, PTP4A3, OR1J2, HMBOX1, EMILIN2, S1PR4, HEXIM2, POU3F1, NAAA, ANKRD11, BCAP29, LRRC28, NLRP6, SAP30, H2AZ2, SSR1, MDFIC, ARHGEF15, FOXA2, CASZ1, KAT5, PRODH2, JOSD2, DVL1, USP21, PRDM14, NDUFS5, ZNF771

Column: ncomms14744-s4.xlsx-NHK_screen-Unnamed_0
Caption: Supplementary Data 3Ranked gene target hits
Genes (598): MTERF2, PCGF1, AP5Z1, OR10J5, NRARP, ANKRD17, N4BP1, SIAH2, ENKUR, OGN, TPCN2, SNRNP200, LRRC19, SRSF3, PTGR1, RIN3, ARAP1, DSC2, KCNJ14, SLAMF6, SHE, OR11G2, PUF60, ERMP1, UBE2T, CCDC62, GAPDH, EIF3G, AGRN, ENY2, SCEL, TSPYL4, PRODH2, METTL9, PSD4, RRP12, RPL35A, TMEM130, EIF2B2, MTF2, ZNF469, PRDM14, ARHGEF9, DYNC2H1, RPL39, SENP8, RPS29, CCDC14, CENPO, LMBRD1, MYOCD, NDC80, RNASE2, SPART, RPL10, TOPBP1, RPL10A, TBC1D19, TMEM176B, RNPS1, DERL1, SHOX2, VPREB3, ALX4, H3C6, PPIP5K2, PRRT3, LRRC20, SLC35G5, ETF1, AMOTL2, MS4A13, ZSCAN5A, CYB5D2, SSR1, COX7A2L, RPS6, USP7, LRSAM1, DSC1, NAA15, FCHO1, S1PR4, GOLGA3, PEF1, KHDRBS3, MOCS2, NAA30, MKLN1, PLCXD3, ZBTB8A, CPA6, EHBP1, RNF157, TEAD4, ZNF419, ZC3HAV1, RBM20, RAPGEF3, NAPA, SMC3, MN1, TM9SF1, TOGARAM1, SMC2, ILKAP, RPS27, PTP4A3, RPP40, SPTLC3, SF3B3, MDN1, HSPA13, SLC4A1AP, EXOSC9, SH3BGRL3, VASH2, AGFG1, ARAP3, OR2L8, UBASH3A, NDUFS5, COX7B, EPN3, SSX3, OR5AC2, KLHL23, RPS26, OR7G1, RNF133, TTC3, SPRYD3, TBC1D12, PRSS36, MNDA, PSMD1, GPR37L1, RIOK1, PATZ1, COL23A1, SZT2, ARHGAP32, MPV17L2, HABP2, RPL24, RASA2, CBR4, KHDRBS1, LDLRAD2, RPL27, RPS9, SNRPC, RPL7, OR10G3, CSNK1G2, PARVG, PRPF31, OR4F5, SNRPF, RPL4, RPL34, ANAPC1, MYH14, SNU13, TBC1D24, NUCKS1, SERPINB8, BAZ2A, PRSS38, RPL37A, ZCCHC24, SCGB1D4, SAP30, PEG10, TRIM39, RPL15, ATL1, PSMD5, CALU, TBC1D7, ERAL1, U2AF1, CRYZ, ORC6, SETX, ZNF791, NUFIP1, SPINK5, USP31, DCP2, CREB3L4, EVPL, TRIB2, YWHAE, SRGN, POU3F1, EGFL7, SAMD1, ANKRD11, CPNE5, RDH10, H3C10, BRPF3, ADGRF1, TCEA1, CEP170B, HOXB3, NHSL3, WDR43, RSPH4A, RFTN1, RPS20, CACNB3, RPL5, NUP88, PGAP3, RPL9, UMODL1, RPS13, ATOSB, ZNF774, FOXS1, FBN2, RBM39, NPVF, CHORDC1, MUC6, KRT4, ALG10, S100A3, RPS5, RPL19, NOL7, EIF4A3, CLDN12, HNRNPU, SMN2, IGF2BP2, ARMCX6, DDX46, CLEC4D, UBAP2, PSG1, BAIAP2L2, E2F5, NPL, DYNC2I2, TWIST2, SCARA3, LMTK3, NUP42, KIF11, NEXMIF, ZMYND8, TAS2R42, RPLP1, SPIC, NOP2, RPS4X, QSOX1, DCHS1, PODNL1, RPL26, CEP152, FKBP14, WDR46, SUDS3, NKG7, HMBOX1, EIF2S2, RPLP0, FAM13A, NAAA, NCS1, YIF1A, COPS3, OR10T2, LAIR1, INTS4, SNRPA, SUN2, SLC25A28, ZNF682, USP39, OR5P3, PPP1R26, TMEM171, NARF, ARHGEF15, CNOT1, SYS1, SGK1, PNPLA1, OR10J1, POLR1F, SNRPD2, NLRP12, SNRPE, COPB1, MED20, ZNF792, HEATR1, TASP1, RPS23, TMEM121, DVL1, ZNF771, PLVAP, WNT10B, COPS7A, TMEM127, LRRC28, H2AZ2, MTX1, MYO3B, OR2A14, SMC1A, GOLGA8B, CLEC4E, CDH6, MAB21L2, SLC25A23, ANKRD49, IGSF10, ZNF408, RPL41, RCE1, CNOT8, COPS6, RUFY3, OR2F2, ERO1A, RFFL, ZNF784, EXOC1, SF3B5, SLA2, NUF2, ZNF212, PKP3, DOC2A, ZNF534, ZNF789, USP21, SLC34A2, TCP10L, CASP9, LSM4, RGSL1, NFRKB, CYTH2, SNRPB, RASGEF1B, ACOT1, KAT5, RPL23, CALR3, ZRANB1, WSB2, C2CD2, CDC5L, PHYH, RPS18, SHISA2, CORO7, OR5D14, RPL14, ENDOD1, KIR2DS3, BRINP3, TRAPPC10, ACBD7, NLRP6, TMBIM6, AKNA, SF3A1, CETN1, MORF4L1, RPL21, SLC6A13, RPS15A, H2BC14, ANKRD13C, NFE2L3, SDAD1, RTN2, ZDHHC5, TTYH1, HS3ST4, H3C4, BCAP29, LSM5, EIF3B, NABP1, CASZ1, SF3B2, TRPM1, KDM2B, FOXR2, SNRPD1, ZBTB9, KIRREL2, TMEM25, KDM5D, COMMD7, NDOR1, WBP2, CPXM2, SKOR1, JOSD2, MGST2, FCN3, IL26, CD86, WDR49, SETD2, POLR2J2, FOXA2, ZYX, OSTF1, DEFA6, RPS27A, YTHDC1, UGT2B15, PITPNA, MED16, VPS45, CYP27C1, DENND2D, ZNF676, FBXL19, CELA3B, QDPR, DEF6, NHP2, UPK3B, ZNF577, VSIG2, RPS21, HEXIM2, CHERP, ZCCHC10, ZSWIM1, PALM2AKAP2, PDCL, RPL23A, TMEM151B, ACRBP, SPAG7, LILRB2, ACCS, CLPP, UBL4B, TMED8, CYRIA, SLBP, COG2, RPS6KA4, IL18BP, CEP68, RPL38, RPS16, NEGR1, PAPOLB, PWP2, CSTB, MDFIC, OR2AE1, FBXL17, WBP11, H4C5, LRRC15, FGF21, PPP4R4, MRPL1, GPATCH4, RPL36, RPS24, RUFY1, ZNF229, ZBTB33, UTP20, MYO3A, MMS19, TMOD1, PI4KA, TM9SF3, FBXO44, NXF1, PPP2R3A, CST5, TXNL4A, UCN3, WDR31, SV2A, RPS6KA6, SNRPG, VIRMA, SERF2, EIF5B, SAP30L, MLF2, RO60, STK17B, CNGA2, TPST2, USP47, RPL30, MED30, TMEM135, LSM3, ANKRD55, HEATR3, AIDA, UPK1B, UBE2D4, TAS2R38, PHF7, KCMF1, S100A5, RPL31, MAGOH, CPLX4, OR51S1, ZNF628, RPL17, RPS14, RPS25, OR2H1, AGR3, TRAF7, ZNF473, PDCD11, PCLAF, KCNIP2, POLR2B, TAF7, PSG7, RPS10, RPL18A, SOX5, EPHA10, SRGAP2, DRP2, ZNF703, OR1J2, BCAR3, GPR6, ALDH16A1, ABCF1, RPL36AL, USP44, ZNF713, EIF3D, COXFA4, EMILIN2, FAM124B, RPL11, NECAB2, YAP1, OSBPL11, RPL36A, ARCN1, PRRX2, H1-4, CLPB, NYNRIN, SF3A2, BAIAP3, CRTC2, ODF2L, PPRC1, SUPT5H, PLAAT2, TRMU, RPS17, FRMD7, CEP192, UTP14A, PRG4, TAS2R31, RSL24D1, DPP9, COPZ1, TBC1D8, RPS3, DISP1, ZNF181, CEACAM3, FBXO5, SPIRE1, MIEF1, ZNF57, PLEKHF2, EIF3M, IGSF11, REEP2, RPL3

Column: ncomms14744-s4.xlsx-Intersections_NHK_SCC13-nb_of_gene_targets_313
Caption: Supplementary Data 3Ranked gene target hits
Genes (293): FOXA2, EHBP1, TM9SF1, TMOD1, VIRMA, ENDOD1, USP44, DPP9, NAA30, ARAP1, ANKRD11, NHSL3, TRIM39, QSOX1, RPL38, COPB1, ERO1A, CALR3, BRINP3, TTC3, KHDRBS1, RRP12, KDM5D, FAM124B, ANKRD17, ZNF534, PLCXD3, CREB3L4, RPL11, PEG10, UBL4B, H1-4, IL18BP, SF3A1, RTN2, UCN3, RPS9, HMBOX1, ARCN1, ZNF703, PHYH, TMEM135, SV2A, MN1, ZNF419, TOGARAM1, PRRX2, RPL10A, RPS16, S1PR4, ZMYND8, RPS27A, MNDA, ODF2L, RASGEF1B, ZNF713, ZBTB9, FOXS1, RPL4, CHORDC1, RPL23, NXF1, PLAAT2, PATZ1, OR2L8, DISP1, RPL7, ZSCAN5A, CCDC62, CLDN12, SPAG7, RNF157, ZNF791, RO60, C2CD2, CLPP, PAPOLB, SPINK5, ANKRD13C, CD86, BAIAP3, RPS6KA6, RPS14, RPL31, MKLN1, CEP170B, CDH6, LRRC15, FBXL19, PARVG, DYNC2I2, TSPYL4, H3C4, UPK1B, PI4KA, ACOT1, SAP30, SRSF3, TAS2R31, EIF3G, CETN1, MIEF1, KIRREL2, SLC34A2, PNPLA1, AGR3, UBE2T, MGST2, HEXIM2, KAT5, SPRYD3, RPL27, RPL41, SPTLC3, CPNE5, COPS3, TMEM127, PCGF1, RPS4X, FKBP14, PKP3, UMODL1, NEXMIF, OR7G1, OR2A14, ZCCHC24, VSIG2, DRP2, USP47, OR51S1, BAZ2A, RUFY3, E2F5, PLEKHF2, ENY2, NPL, SNU13, SYS1, CSNK1G2, HOXB3, FBXL17, H3C10, EXOC1, RIN3, SOX5, RIOK1, RPS13, ABCF1, ALDH16A1, RUFY1, FBXO44, KIF11, LMBRD1, NUCKS1, COX7A2L, TMEM130, DSC2, INTS4, ZNF682, FBN2, RPS26, S100A5, STK17B, PPP1R26, CYP27C1, TMEM25, SENP8, PGAP3, ZNF789, TRAF7, CBR4, FCN3, KLHL23, NDOR1, AKNA, ANKRD49, ERAL1, SHOX2, EVPL, CPA6, COMMD7, ACRBP, TRAPPC10, TMEM171, NFRKB, TRPM1, KDM2B, LSM5, ARMCX6, NABP1, MDFIC, JOSD2, RPL34, NCS1, TRIB2, MAB21L2, FOXR2, VPS45, SH3BGRL3, RDH10, KCNIP2, CLPB, SLC6A13, OR11G2, CCDC14, SHISA2, NAAA, OR2H1, MYO3A, MMS19, OR4F5, BCAP29, POU3F1, SF3B5, DYNC2H1, CNOT8, TWIST2, TAS2R42, GPR37L1, PRDM14, LMTK3, RPL18A, RPL9, ZNF229, IGSF11, NLRP6, COL23A1, ARHGAP32, OR5P3, AMOTL2, RPS20, SSX3, SKOR1, CLEC4E, DERL1, ZNF774, PALM2AKAP2, OR10J5, FBXO5, SETX, EMILIN2, RPS18, SNRPD1, CNOT1, ERMP1, PPRC1, LRRC28, ZDHHC5, RPS23, PRODH2, WDR31, WNT10B, COPS7A, RPS6KA4, FRMD7, QDPR, FCHO1, HNRNPU, TBC1D7, RPLP0, NUF2, ALX4, BAIAP2L2, SERF2, OSBPL11, SUPT5H, RPL30, OR1J2, RGSL1, EIF2S2, CASZ1, NUP88, ANAPC1, DCP2, ZBTB33, NDC80, ATL1, WSB2, TCEA1, RPL37A, LRSAM1, SGK1, PPP2R3A, PRRT3, WBP11, CNGA2, ZNF473, COPS6, COX7B, SERPINB8, PSMD1, CYTH2, HSPA13

Column: ncomms14744-s4.xlsx-Intersections_NHK_SCC13-nb_of_gene_targets_328
Caption: Supplementary Data 3Ranked gene target hits
Genes (305): OR5D14, POLR2B, GPATCH4, ZNF676, IGSF10, SNRPC, SLA2, SRGN, LDLRAD2, MPV17L2, VPREB3, EGFL7, PRSS38, MED20, ZCCHC10, RBM20, OGN, HEATR3, WBP2, CHERP, DEFA6, PEF1, OR10T2, UTP14A, EIF3D, SIAH2, MOCS2, GAPDH, MTERF2, BCAR3, RPS5, NPVF, RBM39, RASA2, CYRIA, SPART, NAPA, TASP1, OR10J1, H4C5, AGRN, EPN3, EPHA10, UBASH3A, USP21, CORO7, ZBTB8A, IGF2BP2, RNASE2, SLC35G5, SLC4A1AP, ATOSB, SLC25A28, YAP1, CEACAM3, DDX46, ZC3HAV1, DENND2D, SMN2, PSG7, OR2F2, NYNRIN, PRPF31, NUP42, SDAD1, SLC25A23, MED30, CPLX4, TMEM176B, ZNF408, YTHDC1, RPS6, ZNF784, KCNJ14, U2AF1, CALU, RPL24, IL26, CRYZ, ACCS, SNRPD2, UGT2B15, SCEL, RPL36A, CST5, MUC6, ZNF771, CDC5L, PSG1, SNRPE, PSMD5, COG2, DVL1, TAF7, ZNF57, HS3ST4, SSR1, ETF1, ZSWIM1, RPS25, SHE, RPL3, ZYX, TBC1D24, NEGR1, ZNF212, RPS10, UBE2D4, MS4A13, RPL10, CASP9, PDCD11, POLR2J2, ZNF628, UBAP2, TMBIM6, PPP4R4, SNRPA, LAIR1, RPL36AL, SETD2, PUF60, RPS27, YIF1A, SF3B3, KCMF1, CEP192, NFE2L3, TPCN2, RPL21, SMC3, S100A3, RFFL, ZNF469, RNPS1, FAM13A, RPL17, GPR6, KRT4, WDR46, CSTB, HABP2, TTYH1, RPL39, LILRB2, USP39, RPS21, DEF6, NECAB2, RPL26, MTF2, SUDS3, MTX1, SPIC, RPS29, CRTC2, TMEM121, H3C6, AP5Z1, NHP2, YWHAE, TBC1D19, RPL35A, H2AZ2, DSC1, GOLGA3, RNF133, CEP68, PITPNA, OR10G3, ZNF792, PRG4, NDUFS5, SRGAP2, ARHGEF9, EIF5B, LRRC19, MRPL1, ENKUR, PRSS36, RSPH4A, TM9SF3, ARHGEF15, H2BC14, ZNF181, NKG7, ALG10, CEP152, HEATR1, MYO3B, PDCL, RPL19, CENPO, RPL23A, DOC2A, ACBD7, SLBP, SUN2, WDR49, VASH2, N4BP1, OSTF1, SNRNP200, ADGRF1, REEP2, SNRPB, CELA3B, TMED8, PODNL1, EIF3B, RPP40, SZT2, PSD4, UTP20, SAMD1, PWP2, RAPGEF3, CLEC4D, TXNL4A, NARF, TRMU, PPIP5K2, RPL5, SCGB1D4, SMC2, MORF4L1, CYB5D2, PTGR1, SAP30L, SNRPG, SCARA3, RFTN1, RSL24D1, COPZ1, OR5AC2, DCHS1, NAA15, POLR1F, PTP4A3, ORC6, TCP10L, LSM4, KIR2DS3, AIDA, AGFG1, TMEM151B, WDR43, EIF3M, BRPF3, ANKRD55, UPK3B, NRARP, NOL7, NUFIP1, TOPBP1, SMC1A, ZNF577, TEAD4, RCE1, TBC1D8, TBC1D12, METTL9, MAGOH, RPS24, FGF21, ILKAP, RPS3, RPS17, LRRC20, TPST2, ARAP3, SPIRE1, TAS2R38, COXFA4, USP31, MYOCD, MLF2, GOLGA8B, PHF7, ZRANB1, NLRP12, OR2AE1, PLVAP, LSM3, RPS15A, RPL36, PCLAF, NOP2, RPLP1, RPL15, RPL14, SF3B2, SLAMF6, SF3A2, MED16, USP7, EIF4A3, CACNB3, CPXM2, EXOSC9, EIF2B2, MYH14, MDN1, KHDRBS3, SNRPF

Column: ncomms14744-s9.xlsx-Overlay_NHK_screen-Unnamed_3
Caption: Supplementary Data 8YAP, TAZ, TEAD signature
Genes (186): RPL26, MTF2, EXOSC9, PLAAT2, TRIB2, KCMF1, QDPR, SRGAP2, TPST2, CDH6, TPCN2, AKNA, MYOCD, RBM20, AGRN, ZNF212, OR2F2, RPS26, TMEM171, YAP1, RDH10, ZSCAN5A, ZNF229, CYRIA, MED20, ZRANB1, POLR2B, TWIST2, FAM13A, DYNC2H1, DERL1, RAPGEF3, UBAP2, LRRC20, PLEKHF2, RSL24D1, CBR4, EIF3D, ANKRD55, AMOTL2, GPR37L1, RPL3, TMEM25, FBN2, TRIM39, SYS1, RFTN1, ARHGEF9, STK17B, UMODL1, U2AF1, USP44, DPP9, TRMU, POU3F1, OSBPL11, TBC1D7, LRRC15, OR10J1, SGK1, SHISA2, SNU13, CNGA2, RPS24, TSPYL4, SF3B3, SOX5, ERMP1, MRPL1, ANKRD11, ALX4, NEGR1, EHBP1, FOXA2, MED30, OSTF1, ANAPC1, PALM2AKAP2, RRP12, COPB1, HEXIM2, TM9SF3, UTP20, DDX46, MKLN1, ZMYND8, DISP1, NUF2, PEG10, ANKRD49, CLPB, TCP10L, YTHDC1, UBE2T, SUDS3, QSOX1, MDFIC, UCN3, SMC3, MGST2, RASGEF1B, LILRB2, RIN3, TBC1D12, COL23A1, KDM2B, RPL27, ALG10, DYNC2I2, NFE2L3, CEACAM3, NUFIP1, CASZ1, CELA3B, EXOC1, C2CD2, DCP2, PLCXD3, MORF4L1, BCAR3, ENDOD1, IGF2BP2, CEP152, OR10J5, DENND2D, SPIRE1, SLC25A23, PARVG, PPRC1, CHORDC1, OR5P3, CENPO, CPA6, UPK1B, SNRPB, ARAP3, ZNF703, SERPINB8, SPTLC3, PSG1, TMEM135, TBC1D19, RNF157, RPS29, RPP40, TBC1D8, CST5, GPATCH4, KHDRBS3, FAM124B, IGSF10, HEATR1, ENY2, RPL37A, ETF1, RPLP1, NUP88, SMC2, RPS6KA6, WSB2, TMEM130, PPP4R4, TEAD4, ZNF469, KCNIP2, SETD2, SNRPD2, SNRPE, RPL34, RFFL, NLRP12, USP47, SRGN, RASA2, SNRPF, ZNF792, ARAP1, MOCS2, COPS6, FOXS1, ADGRF1, PPP2R3A, METTL9, MN1, LSM3, COX7A2L
